Paper: PMC8059806 (part 36 of 52)
Gene lists read by software from the paper's tables and supplementary files (Rummagene). Names were converted to human gene symbols, whatever the organism studied; row order is not kept.

Column: pone.0249406.s001.xlsx-2433-Unnamed_1
Genes (2255): AATF, ABCB8, ABCD1, ABCE1, ABCF2, ABCG4, ABHD12, ABHD6, ABHD8, ABR, ABTB1, ABTB3, ACAD8, ACADS, ACADSB, ACAP3, ACBD4, ACER1, ACHE, ACKR3, ACLY, ACO2, ACSS2, ACTN1, ACTR1A, ACTR2, ACVRL1, ADA2, ADAM19, ADAM23, ADAMTSL2, ADAP2, ADCK1, ADCY6, ADCY7, ADCYAP1R1, ADGRB2, ADGRD1, ADGRL1, ADGRL3, ADIG, ADORA1, ADRM1, AEBP1, AFF1, AFMID, AGK, AGPAT1, AGTRAP, AGXT, AHCYL1, AHCYL2, AKAP3, AKAP4, AKAP6, AKT1S1, ALDH18A1, ALDH1L1, ALDH3A1, ALDH3A2, ALDH4A1, ALDH5A1, ALDH7A1, ALDOA, ALKBH1, ALOX12, ALOX5, ALPL, AMPD2, ANAPC15, ANGPTL4, ANHX, ANK3, ANKH, ANKLE2, ANKRD16, ANKRD27, ANKRD39, ANKRD40, ANKRD46, ANKRD54, ANKS1A, ANP32A, ANTXR1, ANXA11, ANXA2, ANXA8, AP1B1, AP1G1, AP1G2, AP1M1, AP2A1, AP2A2, AP2M1, AP2S1, AP3M2, AP3S2, APBA2, APC, APLNR, APOA4, APOC3, APOE, APOLD1, APOM, AQP1, AQP2, AQP3, AQP4, ARCN1, AREL1, ARF1, ARFGAP2, ARFIP2, ARFRP1, ARHGAP1, ARHGAP10, ARHGAP18, ARHGAP25, ARHGAP35, ARHGDIA, ARHGDIG, ARHGEF11, ARHGEF4, ARL10, ARL2, ARL8A, ARMC6, ARMC7, ARPP21, ARRB1, ARVCF, ASB2, ASB6, ASCC1, ASCC2, ASF1B, ASH1L, ASIC1, ASPH, ATAT1, ATE1, ATG4B, ATG4C, ATG4D, ATG9A, ATN1, ATOH8, ATOSB, ATP11A, ATP13A1, ATP13A2, ATP2A3, ATP4A, ATP5F1D, ATP5MK, ATP6V0A1, ATP6V0C, ATP6V0D1, ATP6V0E2, ATP6V1A, ATP6V1B1, ATP8B2, ATXN2L, ATXN7L3, ATXN7L3B, AVPR2, AXL, AZU1, B3GNT3, B4GALNT4, B4GALT1, B4GALT2, B4GALT4, B4GALT5, B4GALT6, B9D2, BABAM2, BAD, BAG1, BAG4, BAIAP2, BAIAP2L2, BAZ1B, BAZ2A, BCAM, BCAP31, BCAT2, BCL2L1, BCL2L13, BCL2L2, BCL3, BDH1, BEST1, BGN, BHLHE40, BLCAP, BLNK, BLVRA, BMP2, BNIP1, BNIPL, BOD1, BOK, BORCS8, BPI, BRF1, BRK1, BRSK1, BTBD19, BTBD6, C1QTNF1, C1QTNF12, C1QTNF5, C1QTNF6, C6, C8G, CABIN1, CABLES1, CABP2, CABP4, CACNA1S, CACNB3, CALB2, CALCOCO1, CALML5, CALR, CAMK1D, CAMK1G, CAMK2A, CAMK2N2, CAMKV, CAMSAP1, CAMSAP3, CAMTA2, CAP1, CAPN11, CAPN15, CAPN5, CAPNS1, CARD9, CARMIL3, CARNS1, CARTPT, CASC3, CASKIN2, CASP2, CASR, CASTOR1, CAV3, CAVIN1, CBLN1, CBLN3, CBLN4, CBR4, CBX6, CBY1, CBY2, CC2D1A, CCDC102A, CCDC106, CCDC116, CCDC12, CCDC137, CCDC183, CCDC22, CCDC28B, CCDC32, CCDC69, CCDC85C, CCDC86, CCDC88B, CCDC88C, CCDC97, CCDC9B, CCL19, CCL5, CCND1, CCND3, CCNL2, CCNQ, CCS, CD14, CD151, CD19, CD2, CD320, CD36, CD37, CD3D, CD3E, CD44, CD46, CD47, CD5, CD58, CD83, CD99L2, CDC25A, CDC42, CDC42BPA, CDC42BPB, CDC42BPG, CDC42EP1, CDC42EP4, CDC42SE1, CDCA5, CDCA8, CDH15, CDH3, CDK16, CDK18, CDK3, CDK5, CDKN1A, CDKN2B, CDPF1, CDS2, CDX1, CEACAM19, CELF2, CELF3, CELSR2, CEND1, CENPM, CERCAM, CERS3, CFL1, CGN, CGREF1, CHAC1, CHAD, CHD2, CHD3, CHD4, CHD5, CHGA, CHMP6, CHMP7, CHN1, CHRM4, CHRNA1, CHRNA4, CHST1, CHST10, CHST7, CHTF8, CHURC1, CIITA, CILP2, CINP, CIRBP, CISD3, CIT, CITED4, CLDN15, CLDN19, CLDN2, CLDN3, CLDN4, CLEC1A, CLEC3B, CLIC3, CLIP1, CLP1, CLPB, CLSTN1, CLSTN3, CMC1, CMPK2, CMTM3, CMTM7, CNDP1, CNDP2, CNFN, CNGB1, CNKSR1, CNKSR3, CNN1, CNNM3, CNOT12, CNOT3, CNP, COASY, COL17A1, COL18A1, COL23A1, COL26A1, COL2A1, COL4A1, COL5A1, COL5A3, COL6A1, COL6A3, COLGALT1, COLQ, COMMD9, COPS6, COPS7A, COPZ2, COQ4, CORO1B, CORO2A, CORO7, COX10, COX19, CPEB3, CPEB4, CPLANE2, CPLX2, CPM, CPNE7, CRABP2, CRBN, CREB3, CREB3L1, CREB3L2, CREB3L3, CREBL2, CREG1, CRELD1, CRHR2, CRKL, CRMP1, CRTC2, CRYAA, CRYBB3, CRYL1, CS, CSDC2, CSE1L, CSF1R, CSF3, CSGALNACT1, CSK, CSN2, CSNK1D, CSNK1G1, CSNK1G2, CSRP1, CTDSP1, CTNNBIP1, CTNND1, CTNS, CTSA, CTSB, CUEDC1, CXCL17, CXCR2, CXXC5, CYB561, CYB5R1, CYB5R3, CYP1A1, CYREN, CYTL1, D2HGDH, DAAM1, DAGLB, DAP, DAPK3, DBH, DBNL, DBP, DCAF15, DCTD, DCTN1, DDA1, DDIT4, DDR1, DDX31, DDX41, DDX47, DDX55, DECR2, DENND1A, DENND6B, DERL3, DES, DEXI, DFFA, DFFB, DGCR6L, DGKD, DHCR7, DHRS11, DHRS9, DHX34, DHX35, DIP2B, DIP2C, DIS3L2, DKC1, DLG5, DLGAP3, DLL4, DLX3, DMP1, DMRTA2, DMWD, DNAJA1, DNAJA3, DNAJC11, DNAJC13, DNAJC14, DNAJC18, DNAJC27, DNAJC30, DNALI1, DNASE1L2, DNM1, DNM2, DNMBP, DOHH, DOK4, DPM2, DPP3, DPYSL2, DPYSL4, DPYSL5, DR1, DRD2, DRG2, DRGX, DTNA, DTX1, DTX2, DTX3, DUS1L, DUS3L, DUSP18, DUSP22, DUSP23, DUSP3, DUSP7, DYNLL2, DYRK1B, E2F4, E2F6, EBAG9, EBF4, ECE1, ECE2, ECEL1, ECHDC1, EDEM1, EDN1, EDN2, EDNRA, EEF1A2, EEF2, EEIG1, EFCC1, EFHD2, EFNA1, EFNA2, EFNA3, EFNA4, EFNB1, EFTUD2, EGFR, EGLN3, EGR4, EHD2, EID2, EIF2AK1, EIF2B3, EIF3B, EIF4EBP1, EIF4EBP2, EIF4H, EIF5, EIF5A, ELANE, ELAVL1, ELF3, ELL, ELMO2, ELMO3, ELOA, ELOF1, ELOVL1, EMC10, EMID1, EMILIN1, EMILIN2, EMP3, EMX1, ENC1, ENDOV, ENO2, ENTPD2, ENTPD8, ENTR1, EPHB2, EPN1, EPN3, ERCC6L2, ERGIC1, ERI3, ERLIN2, ESPN, ESRP2, ESRRA, ESS2, ESYT2, ETHE1, ETS2, ETV5, EVA1B, EVI5L, EXOC2, EXOC3L4, EXT2, EXTL1, EZH1, EZR, F11R, F2R, F2RL3, FADS2, FAH, FAIM2, FAM117B, FAM124B, FAM131A, FAM167A, FAM168B, FAM20A, FAM20B, FAM32A, FAM78A, FANCI, FASTK, FBLN5, FBRS, FBXL14, FBXL16, FBXO10, FBXO2, FBXO38, FBXO44, FBXW5, FBXW8, FCHSD1, FCN2, FEM1A, FERMT1, FEZF2, FGD1, FGFR3, FHL1, FHL3, FITM2, FIZ1, FKBP2, FKBP4, FKBP6, FKBP8, FLII, FLNB, FLNC, FMOD, FNDC1, FNDC4, FNDC5, FOSB, FOSL2, FOXJ1, FOXJ2, FOXO4, FOXS1, FRMD4A, FRMD6, FRMD8, FRS3, FSCN1, FSTL1, FSTL3, FUCA1, FUT1, FXN, FXYD1, FXYD5, FXYD6, FXYD7, FYN, FZD1, G6PC3, GAB3, GABARAP, GABBR1, GADD45B, GAL3ST3, GALNT16, GALNT17, GALNT18, GALNT2, GANAB, GAPDHS, GAPT, GAS7, GATA2, GATA3, GATA4, GATA5, GATAD2A, GDAP1L1, GDF6, GDI1, GDPD5, GET3, GGA1, GGA3, GGT5, GGT6, GHDC, GIMAP7, GINS4, GIPC1, GJB1, GJB2, GJB3, GJC2, GJC3, GLA, GLB1, GLI1, GLRX, GLTP, GMEB2, GML, GMPR, GNAI2, GNAL, GNAO1, GNAT1, GNB1, GNB2, GNB3, GNG3, GNG4, GNG7, GOLGA7B, GON4L, GOSR2, GOT1, GPAM, GPAT4, GPATCH3, GPC1, GPD2, GPN2, GPR17, GPR37L1, GPR4, GPR61, GPRC5D, GPS1, GPSM1, GPX3, GRAMD1A, GRAP, GRB10, GRB7, GRHL1, GRINA, GRK1, GRSF1, GSG1L, GSS, GSTA4, GSTM1, GSTM2, GSTM4, GSTT4, GTF2H5, GTF3C1, GTF3C2, GTF3C5, GTPBP2, GTSE1, GYPC, GYS1, H2AC25, H2AC6, H2AX, HABP2, HAND2, HAPLN3, HCFC1R1, HCLS1, HDAC5, HDAC7, HDGFL1, HEBP1, HEBP2, HEPACAM, HES2, HEYL, HGS, HIF1AN, HIF3A, HIGD2A, HIP1R, HIPK4, HIRA, HIRIP3, HLA-DMB, HLA-DOA, HLCS, HLX, HM13, HMBOX1, HMG20A, HMG20B, HMGA1, HMGCS2, HMGN2, HMOX2, HNF1B, HNF4G, HNRNPUL1, HOMER3, HOOK2, HOXA10, HOXA3, HOXA9, HOXB2, HOXB4, HOXC11, HOXC4, HOXD4, HPCA, HPCAL4, HPN, HPS1, HR, HRAS, HS6ST1, HSBP1, HSD11B2, HSF1, HSF4, HSP90B1, HSPB6, HSPG2, HTR5A, HTRA3, IAH1, IBA57, ICE1, IDH2, IFIT3, IFITM10, IFITM2, IFITM3, IFITM5, IGDCC3, IGF2, IGF2BP3, IGFBP4, IGSF8, IGSF9, IKBKB, IKBKG, IKZF1, IL17D, IL1RN, IL21R, IL2RA, IL2RG, IL36RN, IL4R, IL6R, ILDR1, ILF2, ILK, IMPDH1, ING4, INO80E, INPP5D, INPP5K, INTS11, INTS3, INTS4, INTS9, IPO9, IQCE, IQGAP1, IRAG1, IRAK1, IRF1, IRF9, ISG20, ISL2, ISOC2, IST1, ISY1, ISYNA1, ITFG2, ITGA2B, ITGA3, ITGA5, ITGB2, ITGB4, ITM2C, ITPKA, ITPKC, IVD, IVL, JAG1, JOSD1, JOSD2, JPH4, JPT1, JUN, JUNB, JUP, KAT5, KAT8, KATNB1, KATNIP, KBTBD12, KBTBD4, KCNAB3, KCNB1, KCNC4, KCNE5, KCNF1, KCNIP2, KCNJ10, KCNJ11, KCNN4, KCTD10, KCTD17, KCTD19, KCTD2, KCTD5, KCTD7, KDM4A, KDM4B, KEAP1, KHNYN, KIAA0930, KIF16B, KIF17, KIF3B, KIF3C, KIRREL3, KLC2, KLC4, KLF15, KLF9, KLHDC8B, KLHL13, KLHL17, KLHL18, KLHL21, KLHL29, KLKB1, KMT2C, KMT5A, KPTN, KRI1, KRT17, KRT74, KRT80, KRT81, KRT82, KRT83, KRT85, KRT86, KXD1, LAD1, LAMA5, LAMB2, LAMB3, LAMC1, LAMP1, LAMP2, LAMP3, LAMTOR1, LANCL2, LAPTM5, LARS2, LASP1, LAT, LBH, LBX1, LCK, LCORL, LCP1, LDHD, LEMD2, LENEP, LENG8, LEP, LEPROT, LETM1, LETMD1, LFNG, LGALS1, LGALS3BP, LHFPL4, LHPP, LHX2, LHX3, LHX5, LIAS, LIMD2, LIMK1, LIMK2, LIMS2, LIN52, LIPE, LIX1, LLGL1, LMAN2, LMOD1, LONRF3, LOXL1, LOXL2, LPCAT3, LPO, LRATD1, LRBA, LRFN3, LRIF1, LRP1, LRP10, LRPAP1, LRRC10B, LRRC23, LRRC25, LRRC3, LRRC51, LRRC71, LRRK1, LRSAM1, LSM12, LSP1, LSS, LTB4R, LTBP3, LTBR, LTO1, LY6E, LY6H, LYAR, LYG2, LYPD1, LYPD2, LYPD3, LYRM4, LYSMD1, LZTS2, M6PR, MAB21L4, MACROH2A1, MACROH2A2, MAD1L1, MAD2L1BP, MADD, MAFF, MAGI3, MAGIX, MALL, MAN2C1, MAP1LC3A, MAP1LC3C, MAP2K3, MAP2K4, MAP2K5, MAP3K11, MAP3K14, MAP3K3, MAP3K4, MAP6, MAP6D1, MAP7D1, MAPK12, MAPK14, MAPK3, MAPK8IP1, MAPK8IP2, MAPK8IP3, MAPKAPK3, MAPRE3, MARCHF8, MARCO, MARK1, MARK2, MARS2, MARVELD1, MARVELD3, MAT1A, MATCAP1, MAVS, MBOAT1, MBOAT7, MBP, MC1R, MC2R, MCAM, MCC, MCM2, MCM5, MCOLN1, MCRIP1, MDFI, MDGA1, MED10, MED12, MED20, MED22, MED26, MED28, MED9, MEF2D, MEIS1, MEIS3, MEN1, MEOX1, METTL27, MFAP2, MFAP4, MFGE8, MFN2, MGAT1, MGAT4B, MGAT5B, MGRN1, MGST3, MICALL1, MICALL2, MIEF1, MIF, MIGA2, MINK1, MIOX, MIP, MLPH, MLST8, MLX, MMP15, MMP17, MMP9, MOB2, MOB3A, MOB3B, MOB3C, MOK, MON1B, MPND, MPP2, MPRIP, MPZ, MRAP2, MRAS, MREG, MRFAP1, MRGPRF, MROH6, MRPL12, MRPL14, MRPL17, MRPL4, MRPL51, MRPL54, MRPS21, MRPS25, MRPS34, MRS2, MSI1, MSX2, MTCH2, MTHFD1, MTMR1, MTMR3, MUC1, MUL1, MUS81, MUSK, MVD, MXD3, MXI1, MXRA8, MYADM, MYADML2, MYBL1, MYD88, MYH14, MYH9, MYL6B, MYL9, MYLK2, MYMK, MYO10, MYO19, MYO1A, MYO1C, MYO1D, MYO9B, MYOC, MYOD1, MYOG, NAA50, NAB2, NACAD, NACC1, NAGPA, NAIF1, NANOS3, NAPA, NAPB, NAPG, NARF, NAT14, NAT9, NAV1, NBL1, NCDN, NCKAP1L, NCKIPSD, NCOR2, NCS1, NDE1, NDEL1, NDRG1, NDRG4, NDST1, NDST2, NDUFA3, NECAB3, NECAP1, NECAP2, NEDD4L, NEDD9, NEIL1, NELFCD, NFAM1, NFASC, NFIC, NGFR, NHERF2, NHERF4, NINJ1, NKAIN1, NKD1, NKIRAS2, NKRF, NKX2-1, NKX2-2, NKX2-5, NLGN2, NLRP12, NME3, NMNAT2, NNAT, NOA1, NOL12, NONO, NOP10, NOXA1, NPLOC4, NPTX1, NPTX2, NPY, NR1D1, NR2C2AP, NR2F1, NR4A1, NR4A2, NRBP1, NRBP2, NRGN, NRTN, NSG2, NT5M, NTNG2, NTPCR, NUCB1, NUDCD3, NUDT1, NUDT16L1, NUP210, NUP58, NWD1, NXN, OAF, OAZ2, OCRL, OGDH, OPALIN, OPN1LW, ORAI3, ORMDL2, ORMDL3, OS9, OSBP2, OSBPL10, OSBPL2, OSBPL5, OSBPL7, OSCP1, OSMR, OSR1, OSR2, OTULIN, OXLD1, P2RX4, P2RX6, P3H2, P3H3, P4HB, PA2G4, PABPN1, PACS1, PACSIN1, PACSIN2, PADI1, PAK1, PAK6, PALM2AKAP2, PANX2, PAOX, PAPOLG, PAQR8, PARP16, PATL1, PATZ1, PAX5, PCBP4, PCDH1, PCDHGC3, PCGF2, PCGF3, PCIF1, PCSK2, PCSK6, PCSK7, PCTP, PCYT1B, PCYT2, PDAP1, PDCD1, PDE1B, PDE2A, PDE4DIP, PDE8A, PDGFB, PDHA1, PDIA3, PDK2, PDXP, PDZK1IP1, PEA15, PEAR1, PEMT, PENK, PEX11A, PEX11B, PEX11G, PEX6, PFKFB3, PFN2, PGAM5, PGGHG, PGM5, PGPEP1, PGS1, PHACTR1, PHACTR4, PHC2, PHETA2, PHF11, PHF2, PHKG1, PHLDB1, PHLDB3, PHOSPHO1, PHYHIP, PI4K2A, PIAS3, PID1, PIDD1, PIEZO2, PIGM, PIGN, PIGQ, PIGS, PIGT, PIK3IP1, PIK3R2, PIN1, PIP5K1A, PITPNM1, PITX3, PKIA, PKIG, PKN3, PKNOX1, PLA1A, PLA2G2A, PLA2G2F, PLA2G4B, PLAAT1, PLAC9, PLB1, PLBD2, PLCB3, PLCL2, PLD3, PLD4, PLEKHB2, PLEKHD1, PLEKHG5, PLEKHH1, PLEKHJ1, PLEKHM1, PLEKHM2, PLEKHO2, PLIN1, PLIN5, PLK3, PLOD3, PLP2, PLPBP, PLPP2, PLPP7, PLPPR2, PLVAP, PLXNB2, PLXND1, PMF1, PMM2, PMP22, PMPCA, PNCK, PNKD, PNMA8A, PNPLA2, PNRC1, POFUT1, POFUT2, POGZ, POLD4, POLDIP3, POLE3, POLL, POLR2J, POLR3H, POU2AF1, PPARGC1A, PPIL1, PPIL2, PPM1K, PPP1CA, PPP1R11, PPP1R12C, PPP1R14C, PPP1R16B, PPP1R18, PPP1R35, PPP1R37, PPP1R3C, PPP2R5C, PPP2R5D, PPP4C, PPP5C, PPT2, PRAF2, PRCC, PRDM1, PRELID1, PRELP, PRG3, PRKAB1, PRKAG1, PRKAG3, PRKAR1A, PRKCA, PRKCD, PRKCG, PRKCSH, PRKCZ, PRKX, PRMT8, PRND, PRR12, PRR15, PRR3, PRRG2, PRRT1, PRRX2, PRSS53, PRSS8, PRTN3, PRUNE1, PRXL2A, PSAPL1, PSEN2, PSMA2, PSMD5, PTCH2, PTDSS1, PTGDS, PTK7, PTMS, PTOV1, PTP4A3, PTPA, PTPN18, PTPN5, PTPN7, PTPRA, PTPRCAP, PTPRN, PTPRS, PTPRU, PUDP, PUSL1, PXDC1, PYGB, PYGO2, QRICH1, R3HDM4, RAB11B, RAB15, RAB22A, RAB25, RAB35, RAB36, RAB37, RAB39B, RAB3A, RAB3D, RAB3GAP2, RAB40C, RAB4B, RAB5C, RAB6A, RAB6B, RAB7B, RAB8A, RABAC1, RABGEF1, RABGGTA, RABL2B, RAC1, RAC2, RAC3, RAD21, RAD23A, RAD51D, RAD52, RAD9A, RADIL, RAF1, RAI1, RALGAPB, RAMP3, RANBP1, RANBP3, RANGAP1, RAP1GAP, RAP2A, RAP2B, RAPGEF2, RAPSN, RARA, RARG, RARRES2, RASD2, RASEF, RASSF1, RASSF5, RASSF7, RAVER1, RAX2, RB1, RBBP5, RBFA, RBFOX2, RBM19, RBM23, RBM28, RBM43, RBP5, RBPMS2, RCAN3, RCBTB1, RCC2, RCN3, RCVRN, RDH13, RECQL4, RECQL5, REEP1, REEP2, REEP6, RELL2, RELT, REM1, REM2, RERG, REXO1, RFC2, RFC5, RFNG, RFTN1, RFX1, RFX2, RGP1, RGS14, RGS16, RGS3, RGS8, RHBDD1, RHBDD3, RHBDL1, RHOB, RHOBTB2, RHOC, RHOD, RHOF, RHOG, RIN1, RING1, RIOK3, RIPK3, RNASE3, RNASEH1, RNASEK, RNASET2, RND2, RNF10, RNF114, RNF145, RNF157, RNF166, RNF170, RNF185, RNF19B, RNF20, RNF207, RNF220, RNF44, RNF8, ROGDI, RPH3A, RPH3AL, RPL35, RPRD1B, RPRM, RPRML, RPS6KA2, RPS6KA4, RPS6KA5, RPUSD1, RRAS, RRBP1, RRM2, RRP1, RRP12, RSAD2, RTF1, RTL8C, RUNDC3A, RUSC2, RUVBL2, RXRB, S100A16, S100A3, S100B, S1PR2, SAG, SALL4, SAMD10, SAMM50, SAP30BP, SARM1, SARS2, SART1, SBDS, SBF1, SBNO2, SCAMP2, SCAMP3, SCAMP4, SCAMP5, SCARB1, SCGN, SCN1B, SCN2A, SCN2B, SCN4B, SCRIB, SCRN1, SCYL3, SDC1, SDF4, SDHAF1, SDHAF2, SDHC, SDR39U1, SEC11A, SEC13, SELENON, SELENOO, SELPLG, SEMA4D, SEMA4F, SEMA4G, SEMA6A, SEMA7A, SEPTIN3, SEPTIN6, SERINC2, SERPINA12, SERPINB2, SERPIND1, SERPINE1, SERPINF2, SERPINH1, SETD6, SF3A1, SF3B3, SFN, SFRP2, SFRP5, SFTPA1, SFTPB, SFXN1, SFXN2, SFXN3, SGCA, SGPL1, SGSM1, SGSM2, SGSM3, SGTA, SH2B2, SH2D6, SH3BGRL3, SH3BP5L, SH3GL1, SH3GLB2, SH3TC1, SHARPIN, SHB, SHC1, SHCBP1, SHE, SHISA2, SHKBP1, SHMT2, SIDT2, SIGLEC10, SIPA1L1, SIPA1L2, SIRPA, SIRT2, SIRT6, SIRT7, SKI, SLA2, SLC10A3, SLC12A5, SLC12A7, SLC13A3, SLC13A5, SLC15A4, SLC17A9, SLC19A1, SLC1A1, SLC1A5, SLC20A2, SLC22A11, SLC22A23, SLC22A7, SLC25A1, SLC25A11, SLC25A22, SLC25A24, SLC25A25, SLC25A44, SLC25A48, SLC27A1, SLC27A4, SLC28A1, SLC2A3, SLC2A4RG, SLC2A6, SLC30A2, SLC30A3, SLC35A2, SLC35A4, SLC35B2, SLC35E1, SLC35E2B, SLC37A2, SLC37A3, SLC38A12, SLC38A3, SLC38A7, SLC39A13, SLC39A14, SLC39A3, SLC43A2, SLC43A3, SLC44A2, SLC46A1, SLC48A1, SLC51B, SLC6A11, SLC6A12, SLC6A7, SLC6A8, SLC6A9, SLC75A1, SLC7A6, SLC7A8, SLC9A1, SLC9A9, SLCO2B1, SMAP2, SMARCB1, SMARCC1, SMARCD3, SMCO4, SMCP, SMG5, SMG7, SMG9, SMIM1, SMO, SMPD4, SMTNL2, SMURF1, SMYD1, SMYD5, SNAI1, SNAP25, SNAPC2, SNAPC4, SNCB, SNCG, SND1, SNORC, SNRPA, SNRPB, SNRPD2, SNTB1, SNU13, SNX1, SNX11, SNX18, SNX19, SNX20, SNX9, SOAT2, SORBS3, SOX10, SP2, SP7, SPACA4, SPATA13, SPATA2, SPATA2L, SPDEF, SPECC1L, SPEF1, SPEG, SPG7, SPINT1, SPMIP7, SPOCK2, SPON2, SPRR3, SPRY4, SPRYD4, SPSB2, SPTB, SRD5A1, SREBF1, SRF, SRPK3, SRPRB, SRRD, SSBP3, SSH3, SSNA1, ST14, ST6GAL2, ST6GALNAC2, STARD5, STAT3, STIM1, STIP1, STK4, STK40, STMN3, STPG1, STRA6, STRAP, STX10, STX12, STX18, STX1A, STX1B, STX4, STXBP1, SULT4A1, SUMO1, SUMO3, SUN2, SUPT6H, SUSD4, SUV39H1, SV2A, SVIL, SYBU, SYCE2, SYNDIG1, SYNDIG1L, SYNGAP1, SYNGR2, SYNGR3, SYNJ1, SYNRG, SYP, SYT13, SYT3, SYT7, TACR3, TAF1C, TAGLN, TAGLN2, TAMALIN, TAPBP, TAPBPL, TARS2, TAT, TAX1BP3, TBC1D10C, TBC1D14, TBC1D16, TBC1D20, TBC1D22A, TBC1D22B, TBXA2R, TCAP, TCEANC2, TCF15, TCF7, TCF7L2, TCN2, TDP1, TEAD3, TEC, TENT4A, TENT5B, TEX35, TFAP2A, TFB1M, TFCP2, TFCP2L1, TFDP1, TFEB, TFPT, TFR2, TGFB1I1, TGFBRAP1, TGM2, TGM5, TH, THEM6, THG1L, THNSL2, THRA, THSD4, THY1, TIMM10, TIMM44, TIMM8A, TINAGL1, TIPE1, TIPE2, TK1, TLE3, TLNRD1, TM9SF1, TM9SF3, TM9SF4, TMBIM1, TMBIM4, TMBIM6, TMC4, TMC8, TMCC2, TMED3, TMED9, TMEM109, TMEM115, TMEM120B, TMEM125, TMEM129, TMEM130, TMEM132A, TMEM134, TMEM141, TMEM145, TMEM150A, TMEM156, TMEM176A, TMEM176B, TMEM182, TMEM184A, TMEM184B, TMEM215, TMEM222, TMEM229B, TMEM231, TMEM234, TMEM250, TMEM278, TMEM35B, TMEM38A, TMEM63B, TMEM70, TMEM88, TMEM8B, TMEM9, TMPRSS2, TMPRSS4, TMT1A, TMUB2, TMX2, TMX4, TNFAIP1, TNFRSF10D, TNFRSF1B, TNFRSF25, TNFRSF4, TNFSF12, TNFSF13, TNFSF14, TNFSF8, TNK2, TNS1, TNS2, TOB2, TOLLIP, TOM1, TOM1L2, TOMM20, TOMM34, TOMM40, TOP3A, TP53I13, TPD52, TPD52L1, TPI1, TPM2, TPRG1L, TPSAB1, TRABD, TRAF1, TRAF4, TRAM2, TRANK1, TRAPPC10, TRAPPC5, TRAPPC9, TRARG1, TRIB1, TRIB2, TRIM11, TRIM2, TRIM29, TRIM3, TRIM44, TRIM46, TRIM47, TRIP10, TRMT10A, TRMT61A, TRPV4, TRUB2, TSC2, TSC22D1, TSC22D4, TSKU, TSPAN11, TSPAN14, TSPAN15, TSPAN4, TSPAN9, TSPO, TSPOAP1, TSPYL1, TSSC4, TTC3, TTC7B, TTLL11, TTLL12, TTLL4, TTYH1, TTYH2, TUBA3E, TUBAL3, TUBB4A, TULP3, TUSC1, TVP23B, TWIST2, TWSG1, TXNDC12, TXNL4B, TXNRD1, TXNRD2, U2AF2, UBAC2, UBE2J2, UBE2L3, UBE2M, UBE2V1, UBE3C, UBIAD1, UBL4B, UBR7, UBTD1, UCHL1, UCK1, UCN3, UCP2, UGT3A1, UHRF1, ULK2, ULK3, UMPS, UNC13D, UNC5A, UNC5B, UNG, UNK, UPK3B, URM1, UROC1, UROS, USF2, USP20, USP21, USP22, USP30, USP34, USP40, USP5, UTP15, VAC14, VAMP1, VAMP2, VAMP8, VAPB, VASN, VASP, VAT1, VCL, VIPAS39, VIPR1, VMA21, VMP1, VOPP1, VPS18, VPS26B, VPS26C, VPS33B, VPS4A, VPS8, VPS9D1, VSTM2A, VSTM2L, VSX1, VTI1A, VWA1, VWA2, WARS1, WASF2, WASHC1, WDHD1, WDR1, WDR6, WDR77, WDR81, WDR91, WIPF3, WNK1, WWP2, XIRP1, XKR8, XPO7, YBEY, YIPF2, YKT6, YPEL1, YPEL3, YWHAH, ZAP70, ZAR1, ZBTB46, ZBTB48, ZC3H12A, ZC3H18, ZC3H8, ZCCHC12, ZCCHC24, ZDHHC14, ZDHHC5, ZDHHC6, ZDHHC9, ZFAND2A, ZFAND2B, ZFAND3, ZFP36, ZFP36L1, ZFP64, ZFX, ZFYVE27, ZGPAT, ZMAT5, ZMIZ2, ZMYM3, ZMYND12, ZNF189, ZNF215, ZNF286A, ZNF341, ZNF346, ZNF362, ZNF385A, ZNF527, ZNF575, ZNF583, ZNF592, ZNF689, ZNF76, ZNF784, ZNHIT3, ZPR1, ZSCAN2, ZSWIM1, ZWINT, ZXDC
